Paper: PMC13563722
Gene lists read by software from the paper's tables and supplementary files (Rummagene). Names were converted to human gene symbols, whatever the organism studied; row order is not kept.

Column: v1.xml-Table_1-Number
Genes (10): ATP5PF, F10, F11, F12, F2, F3, F5, F7, F8, F9
